Paper: PMC11695809
Source: Rummagene, which extracts columns of genes from supplementary tables. Genes are given as human symbols even where the study used another organism, and not in the table's order.

Column: 41598_2024_Article_84205.nxml-Table_1-Gene; 41598_2024_Article_84205.nxml-Table_2-Gene
Genes (9): COL2A1 COL11A1 GJA3 CPAMD8 CRYGC CRYBB1 EPHA2 NHS FBN1

Column: 41598_2024_84205_MOESM1_ESM.pdf-6-Gene
Genes (20): GLI2 PXDN KERA GJA3 LTBP2 OTX2 CPAMD8 MYH9 LONP1 LSS TFAP2A COL2A1 COL11A1 NHS FBN1 CRYBB1 EPHA2 CRYGC LRP5 WNT2B
